Paper: PMC9384889
Gene lists read by software from the paper's tables and supplementary files (Rummagene). Names were converted to human gene symbols, whatever the organism studied; row order is not kept.

Column: fnagi-14-925072.nxml--Symbol
Caption: Figures 3B–E, and the degree values of the first 10 genes are shown in **Table 3**  Analysis of PPI network resultsJUNMAPK1AKT1RELAIL6FOSESR1MAPK14MAPK8EGFR
Genes (10): ESR1 IL6 MAPK8 RELA JUN MAPK1 AKT1 MAPK14 EGFR FOS
